Paper: PMC7274034
Source: Rummagene, which extracts columns of genes from supplementary tables. Genes are given as human symbols even where the study used another organism, and not in the table's order.

Column: fonc-10-00873.nxml--Gene
Caption: ATG16L2 had no significant correlation with gender, stage, grade, T stage or M stage (**Table 4**)  The relationships between the prognostic ARGs and clinicopathological variablesNBIDERBB2CASP4PRKCQBAG1INFGATG16L2EIF4EBP1CX3CL1RGS19BNIP3
Genes (10): ATG16L2, BAG1, BID, BNIP3, CASP4, CX3CL1, EIF4EBP1, ERBB2, PRKCQ, RGS19
